Paper: PMC10935553
Gene lists read by software from the paper's tables and supplementary files (Rummagene). Names were converted to human gene symbols, whatever the organism studied; row order is not kept.

Column: fmolb-10-1228640.nxml-TABLE_1-Target
Genes (6): RARG, MT-ND1, CSNK2A1, PIK3CA, ALDH2, WEE1

Column: Table2.XLSX-DEGs-Supplementary_Tables_S2_A_list_of_differentially_expressed_genes_following_treatment_with_MelasolvTM
Genes (226): TIMP3, ICOS, FGFRL1, PLA1A, TBC1D3G, ZNF415, KIAA0825, SLC12A8, DYSF, SLC9A7, HMGA1, VGF, MCHR1, CSNK1G1, ITK, RNF150, GRIK2, EPHA3, ABCA3, GARIN5A, KLC3, MCMDC2, MGAM, ITGA3, ERBB4, INSIG1, CDC20, ANKRD9, CDH2, SH3GL2, ZNF366, MVK, SLC1A3, PLK1, HPGD, SEL1L3, ADARB2, MYO15B, SLCO2B1, COL5A3, SNAP25, KCNJ10, PTPRZ1, AFF2, COLGALT2, OLFML3, PCSK1, CPA4, C3AR1, HMGCS1, TGFBI, NOXA1, IL13RA2, SMIM11, ENPP2, FAM228B, ADAM8, CPN1, SERTAD4, PKD1L1, LDLR, HAS2, TMEM178B, NRP1, SH2D5, RXRG, CCDC122, EDARADD, TNR, ACVRL1, KCNN4, FREM2, FN1, ABCA13, ARHGAP4, ANPEP, ADM2, KLHDC9, FOXO3B, LTBP2, DNAI4, LCTL, PANX2, FAT2, NEGR1, STAC, ITGA6, RHBDL3, CEMIP, CASQ2, ADAMTSL4, TRPA1, SLC7A7, ADAMTS13, AFAP1L2, MYO7B, CDH26, DHCR24, KCNE3, PTGES, DMTN, ACAT2, SERPINF2, CEL, NSDHL, ZNF239, AHNAK2, VSIR, ANKRD24, C1GALT1C1, MRC2, COL6A3, MGLL, ALCAM, INA, CFAP298-TCP10L, S100A6, NTM, COL9A2, DCT, SFTPC, MSMO1, TFPI2, RYR1, DGAT2, PYROXD2, THBD, ARRDC4, FBXO15, NAV3, TMEM232, CD22, EMB, DGLUCY, CXCL5, B4GALNT3, MAP1B, CNIH3, CCDC125, KIF20A, IL24, ZNF665, TMC8, RNF128, NGFR, UNC13A, FOSB, ANGPTL4, FSCN1, ELSPBP1, CHST9, SSUH2, BEX1, SCN9A, LCP1, PCDH1, PTPRO, NEFL, ZNF334, BORCS8-MEF2B, ETNPPL, OLFM2, PAQR5, SFRP1, THBS1, TMEM71, SCN1B, MS4A7, GRAP, CXXC5, MVD, IL11, COL7A1, OSBP2, SERPINE1, TMIGD3, LRRC4, MAP1A, CADPS, ATOH8, GADL1, COL1A2, TXNIP, CCDC146, ITIH5, UBAP1L, TXNDC5, PVRIG, ARMH1, DNM1, CDCP1, PTPRN, ITGAX, GTSE1, SNED1, MT1E, SLC5A4, CYP1A1, ACSL5, MAP2, NT5E, BTBD8, NAAA, SLC26A4, LOXL3, ACSBG1, MT2A, HMGCR, COXFA4L2, CHL1, SEMA3E, HCN2, MIA, LPCAT1, NRCAM, AXL, TAGLN, SPRED3, GAPDHS, LGI3, SPX, TNC, DDN, MYPN, TSPAN15, GCH1

Column: Table3.XLSX-MITF_targetGenes-Supplementary_Tables_S3_A_list_of_MITF_target_genes_downregulated_following_treatment_with_MelasolvTM
Genes (35): GPR143, MET, CTSK, RAB27A, PMEL, ACP5, TRPM1, ITPR1, OCA2, HIF1A, BCL2A1, CDKN2A, BCL2, BEST1, CLCN7, APEX1, PPARGC1A, STARD13, BIRC7, TYR, FOS, HERC2, MLANA, TBC1D1, DCT, KIT, HOXB4, TYRP1, MAPRE2, PRKCB, SERPINF1, GPNMB, SNAI2, CDK2, DIAPH1

Column: Table4.XLSX-cmap_genes-Unnamed_1
Genes (50): ITGA3, CDH2, MIA, SERPINE1, MAP1B, PTGES, CNIH3, C1GALT1C1, PLK1, HMGA1, MVK, AXL, TFPI2, FN1, NGFR, NTM, DMTN, HMGCR, MGLL, NSDHL, GAPDHS, CHL1, AHNAK2, PCSK1, COLGALT2, S100A6, MSMO1, DHCR24, KIF20A, CDC20, RNF128, ITGA6, TIMP3, MVD, LTBP2, THBS1, INSIG1, FAT2, ACVRL1, NT5E, ACAT2, HMGCS1, RXRG, MT2A, SEL1L3, ALCAM, SFRP1, GTSE1, GRIK2, THBD

Column: Table1.XLSX-Probes-Supplementary_Tables_S1_Probes_of_TaqManTM_gene_expression_assays
Genes (11): HMGCS1, HMGCR, CCL8, DCT, VGF, MVD, IL6, LGI3, CDKN1A, CDKN2A, ACAT2
